Paper: PMC2770437
Source: Rummagene, which extracts columns of genes from supplementary tables. Genes are given as human symbols even where the study used another organism, and not in the table's order.

Column: v1.xml-Table_1-Relevant_gene
Genes (7): HLA-DRB1 TNFSF15 IL23R NOD2 HLA-DQA1 TNFRSF6B PSMG1
